Source: Rummagene, which extracts columns of genes from supplementary tables. Genes are given as human symbols even where the study used another organism, and not in the table's order.

Genes (10): ATP5PF, F10, F11, F12, F2, F3, F5, F7, F8, F9
Column: materials-15-03591.nxml--Film_Code
Caption: (i.e., thickness, elongation, folding endurance, water content, moisture uptake) was assessed for ZMT-loaded OFDFs (**Table 2**)  Results of physical evaluation parameters of ZMT-OFDFs. All values are expressed as mean ± S.D (n = 3)F1F2F3F4F5F6F7F8F9F10F11F12F13

Paper: PMC9146677
